Paper: PMC10568395
Gene lists read by software from the paper's tables and supplementary files (Rummagene). Names were converted to human gene symbols, whatever the organism studied; row order is not kept.

Column: MGG3-11-e2233-s001.xlsx-Supplemental_Table-SNPEFF_GENE_NAME
Caption: review of the raw data using IGV and have included screenshots of them in **Supplemental Material**  Data S1  Click here for additional data file
Genes (37): ABCC3 AGBL1 ANKFY1 ARID1B ARMH1 BAG1 CATSPERT CFAP144 COBL DLG5 FOXF1 GPNMB H2BC14 IQGAP1 IQSEC2 KIF13B LDHAL6A LRP1 MAPK13 MICAL2 MMP19 MPV17 NRCAM NT5DC4 NUDT16 NUP188 NUP98 NXPE2 PCK2 PDX1 PIWIL3 SLC15A1 SPATA22 SRCAP SUMO4 TSHZ2 URB1

Column: MGG3-11-e2233-s002.docx-1-Gene
Caption: (Robinson et al., 2011), regardless of the quality. Filtering criteria are summarized in Table **S1**  Table S1  Click here for additional data file
Genes (32): ABCC3 AGBL1 ANKFY1 ARID1B ARMH1 BAG1 CATSPERT CFAP144 COBL DLG5 GPNMB H2BC14 KIF13B LDHAL6A LRP1 MAPK13 MICAL2 MMP19 MPV17 NT5DC4 NUDT16 NUP188 NUP98 NXPE2 PCK2 PIWIL3 SLC15A1 SPATA22 SRCAP SUMO4 TSHZ2 URB1
